Gene lists read by software from the paper's tables and supplementary files (Rummagene). Names were converted to human gene symbols, whatever the organism studied; row order is not kept.

Genes (16): YAP1, CCN1, SFRP1, AHNAK, PTEN, HMGA2, CBX4, GPRIN3, SOX5, YWHAZ, PITX1, DIXDC1, SUFU, CEMIP, PRRX1, CUL4B
Column: 12964_2023_Article_1092.pdf-12-Target_genes

Paper: PMC10308667
